Paper: PMC5581040
Gene lists read by software from the paper's tables and supplementary files (Rummagene). Names were converted to human gene symbols, whatever the organism studied; row order is not kept.

Column: oncotarget-08-52432.nxml--TargetID
Caption: and migration, we performed gene expression microarray analysis. Compared to CRISPR negative control cells, **1**  Top 20 genes down-regulated by CRABP-II knockout in Panc-1 cellsLPHN2IL8SLFN11KIF1AIGFBP2ZNF503DHRS9GRB10MGC87042FOXQ1DACT2BPGMFAR2IGFBP1CD24BMP6NPTX1FAM129AHBEGFBEX2
Genes (19): ADGRL2, BEX2, BMP6, BPGM, CD24, CXCL8, DACT2, DHRS9, FAR2, FOXQ1, GRB10, HBEGF, IGFBP1, IGFBP2, KIF1A, NIBAN1, NPTX1, SLFN11, ZNF503
